Paper: PMC12029361
Source: Rummagene, which extracts columns of genes from supplementary tables. Genes are given as human symbols even where the study used another organism, and not in the table's order.

Column: molecules-30-01731.nxml-Table_1-Transcription_Factor
Genes (8): ASCL1 EZH2 FMR1 HUWE1 KDM1A NEUROD1 POU2F3 USP8
